Paper: PMC8078821
Gene lists read by software from the paper's tables and supplementary files (Rummagene). Names were converted to human gene symbols, whatever the organism studied; row order is not kept.

Column: pone.0250291.s015.xlsx-Genetic_knockouts-Human_ortholog
Caption: under ENA Study Accession Numbers ERP000975 and ERP004086. ENA sample IDs are annotated in **S1 Table**  Details of C. elegans strains used in and sequencing samples from this study.(XLSX)  Click here for additional data file
Genes (43): ANKLE1 APAF1 APEX1 ATM BARD1 BLM BRCA1 BRIP1 BUB1B BUB3 CASP3 DNA2 ERCC4 ERCC6 FAN1 FANCD2 FANCI FANCM GEN1 HELQ LIG4 MLH1 MUS81 NUDT2 PARP1 PARP2 PMS2 POLE4 POLH POLK REV1 REV3L RIF1 RTEL1 SMC5 SMC6 SMG1 TDP1 UNG WRN XPA XPC XRCC5
